Paper: PMC9130391
Gene lists read by software from the paper's tables and supplementary files (Rummagene). Names were converted to human gene symbols, whatever the organism studied; row order is not kept.

Column: 13311_2021_Article_1152.nxml--Nearest_gene
Caption: (GWS) associations (p < 5E − 08) were identified in earlier GWAS published during **2**  Genome-wide significant AD-associated lociAGRNADAMTS4SORT1CR1/CD55ADAM17PRKD3SPRED2NCK2BIN1WDR12INPP5DHESX1MMEA/GIDUACLNKRHOHSCARB2/FAM47EANKHCOX7CMEF2CAPBB3/HBEGFTNIP1HAVCR2RASGEF1COR2B2HLA-DRB1/DRB5TREM2CD2APHS3ST5UMAD1ICA1TMEM106BJAZF1GPR141/NME8SEC61GPILRAEPHA1/ZYXCNTNAP2CTSBPTK2BCLUSHARPINABCA1ECHDC3ANK3CCDC6TSPAN14BLNKPLEKHA1SPI1/CELF1MS4A2PICALMSORL1TPCN1FERMT2RIN3/SLC24A4IGH clusterSPPL2AADAM10APH1BSNX1TRIP4CTSHIGF1RIQCKDOC2AKAT8IL34WWOXMAFPLCG2FOXF1PRDM7WDR81RABEP1/SCIMPMYO15AGRNKANSL1/LRRC37AABI3BZRAP1/G/CACE/CYB561ALPK2ABCA7KLF16NFICAPOEAC074212.3NTN5SIGLEC11CD33LILRB2RBCK1CASS4SLC2A4RGAPP/ADAMTS1
Genes (82): BIN1, ECHDC3, CLNK, PTK2B, TMEM106B, NFIC, JAZF1, ANK3, TSPOAP1, BLNK, TNIP1, RHOH, COX7C, IGH, APH1B, ANKH, RBCK1, SORT1, WDR81, ICA1, MME, SPPL2A, WWOX, TREM2, SHARPIN, OR2B2, CASS4, HESX1, GRN, INPP5D, FOXF1, TRIP4, LILRB2, ADAM17, FERMT2, NCK2, WDR12, IGF1R, CLU, UMAD1, KLF16, CCDC6, SLC2A4RG, TSPAN14, PRKD3, CTSH, CNTNAP2, PLCG2, IQCK, MS4A2, MAF, RASGEF1C, ADAMTS4, SORL1, TPCN1, PILRA, PRDM7, ABCA1, CD33, DOC2A, PICALM, MYO15A, HS3ST5, APOE, MEF2C, ABCA7, ALPK2, SPRED2, IL34, SEC61G, IDUA, AGRN, CTSB, HAVCR2, SIGLEC11, ABI3, PLEKHA1, SNX1, CD2AP, KAT8, ADAM10, NTN5
